Paper: PMC8947361
Gene lists read by software from the paper's tables and supplementary files (Rummagene). Names were converted to human gene symbols, whatever the organism studied; row order is not kept.

Column: cells-11-01006.nxml--Target
Caption: MD, USA or Integrated DNA Technologies (Coralville, IA, USA). Primer sequences are listed in **Table 1**  Primer sequences used for quantitative polymerase chain reactionPIM1PIM2PIM3HK2ACTB
Genes (5): PIM2, PIM3, ACTB, PIM1, HK2
